Paper: PMC5407576
Gene lists read by software from the paper's tables and supplementary files (Rummagene). Names were converted to human gene symbols, whatever the organism studied; row order is not kept.

Column: pgen.1006528.s021.xlsx-TS16_Lookups_for_PA_TV-Unnamed_2
Caption: find significant associations when correcting for the number of loci that were examined (P>0.005) (**S16 Table**)  Association of loci identified for interaction with physical activity, for physical activity-adjusted SNP main effect, or for joint association of SNP main effect and physical activity interaction, with physical activity and sedentary behaviour.(XLSX)  Click here for additional data file
Genes (14): ARHGEF28, BAZ1B, CCK, CPA5, CTRB2, ELAVL2, FTO, MEF2C, MEIS1, MRAS, NDUFS4, PAPPA2, PLCE1, ZSCAN2

Column: pgen.1006528.s015.xlsx-TS10_WC_AllAncestry-Unnamed_4
Caption: All SNPs that met significance for waist circumference adjusted for BMI in the all ancestry analyses for at least one of the approaches tested: interaction, adjusted for physical activity, or jointly accounting for the main and interaction effects.(XLSX)  Click here for additional data file
Genes (44): ADAMTSL3, ATP13A2, BCKDHB, CABLES1, CCDC91, DNAH10, DNM3, DNMT3A, FGFR4, FNDC3B, GNA12, HACE1, HHIP, HLA-DRB1, IRS1, ITGB8, ITIH1, ITSN2, JAZF1, KCNQ1, LOXL1, LRRC36, LTBP1, MEF2C, MFAP2, MTMR11, MYO1F, NDUFS4, NPPC, NUCB2, PEPD, PRKG2, PTCH1, RAB24, RSPO3, RYBP, SMIM23, SPAG17, TBX15, TLE3, TSEN15, VEGFA, VPS53, ZBTB38

Column: pgen.1006528.s013.xlsx-TS8_BMI_AllAncestry-Unnamed_4
Caption: All SNPs that met significance for BMI in the all ancestry analyses for at least one of the approaches tested: interaction, adjusted for physical activity, or jointly accounting for the main and interaction effects.(XLSX)  Click here for additional data file
Genes (45): ADCY3, ADCY9, ATXN2L, BDNF, BLTP3A, CADM2, CALCR, CELF1, CRTC1, DGKG, DNAJB4, ETV5, FAIM2, FBXL17, FHIT, FOXO3, FTO, GIPR, GNAT2, GNPDA2, GPR61, GPRC5B, HIP1, HNF4G, KCTD15, LINGO2, LRFN2, MAP2K5, MC4R, MMS22L, MRAS, MTCH2, NOVA1, PIK3R3, PRKD1, RASA2, SEC16B, SH2B1, SLC39A8, TCF7L2, TFAP2B, TMEM18, TNNI3K, ZC3H4, ZZZ3

Column: pgen.1006528.s022.xlsx-TS17_Secondary_signals-Unnamed_7
Caption: the published lead SNP, suggesting they could represent novel secondary signals in known loci (**S17 Table**)  Results for approximate conditional analyses to identify secondary signals in the novel BMI, WCadjBMI or WHRadjBMI-associated locia.(XLSX)  Click here for additional data file
Genes (5): CPA1, CRTC1, MEF2C, NDUFS4, TBKBP1

Column: pgen.1006528.s027.xlsx-TS22_NovelSNPs_GTlookup_unadjPA-Unnamed_2
Caption: meta-analyses for BMI, WCadjBMI, and WHRadjBMI that did not adjust for PA [17, 18] (**S22 Table**)  Association of novel loci identified for interaction with physical activity, for physical activity-adjusted SNP main effect, or for joint association of the SNP main effect and physical activity interaction, in GIANT results not accounting for physical activity.(XLSX)  Click here for additional data file
Genes (10): ARHGEF28, BAZ1B, CCK, CTRB2, ELAVL2, MEIS1, MRAS, PAPPA2, PLCE1, ZSCAN2

Column: pgen.1006528.s014.xlsx-TS9_WC_EURonly-Unnamed_4
Caption: All SNPs that met significance for waist circumference adjusted for BMI in the European only analyses for at least one of the approaches tested: interaction, adjusted for physical activity, or jointly accounting for the main and interaction effects.(XLSX)  Click here for additional data file
Genes (55): ACAN, ADAMTS3, ADAMTS9, ADAMTSL3, AMOTL2, CABLES1, CCDC91, CCDC92, COLGALT2, CPA5, DIS3L2, DNAH10, DNM3, DNMT3A, FGFR4, FILIP1, FNDC3B, GNA12, HACE1, HHIP, HLA-DRB1, HOXA11, HOXC13, HOXC6, ITGB8, JAZF1, LEKR1, LOXL1, LTBP1, MAP3K1, MEF2C, MFAP2, MTMR11, MYO1F, NKX2-6, NPPC, NPR3, NUCB2, PBRM1, PEPD, PRKG2, PTCH1, RAB24, RSPO3, RYBP, SERPINH1, SMIM23, SPAG17, TBX15, TRIP11, TSEN15, VEGFA, VPS53, ZBTB38, ZNF462

Column: pgen.1006528.s016.xlsx-TS11_WHRadjBMI_EU-Unnamed_4
Caption: All SNPs that met significance for waist-to-hip ratio adjusted for BMI in the European only analyses for at least one of the approaches tested: interaction, adjusted for physical activity, or jointly accounting for the main and interaction effects.(XLSX)  Click here for additional data file
Genes (31): ABCA1, ADAMTS9, ARHGEF28, BMP2, BTNL2, CALCRL, CCDC92, CEBPA, CMIP, EEF1G, ETAA1, EYA2, GDF5, GORAB, HOXA11, HOXC13, KCNJ2, KLF13, LEKR1, LY86, LYPLAL1, MAP3K1, MEIS1, MSC, NFE2L3, NKX2-6, PBRM1, PLCE1, PLXND1, RSPO3, VEGFA

Column: pgen.1006528.s017.xlsx-TS12_WHRadjBMI_All_Ances-Unnamed_4
Caption: interaction for loci showing a genome-wide significant main effect on BMI, WCadjBMI or WHRadjBMI (S7–**S12**)  All SNPs that met significance for waist-to-hip ratio adjusted for BMI in the all ancestry analyses for at least one of the approaches tested: interaction, adjusted for physical activity, or jointly accounting for the main and interaction effects.(XLSX)  Click here for additional data file
Genes (22): ABCA1, ARHGEF28, BTNL2, CALCRL, CCDC92, CEBPA, CMIP, ETAA1, HOXA11, HOXC13, KCNJ2, LY86, LYPLAL1, MAP3K1, MSC, NFE2L3, NKX2-6, PLCE1, PLXND1, PPARG, RSPO3, VEGFA

Column: pgen.1006528.s012.xlsx-TS7_BMI_EURonly-Unnamed_4
Caption: BMI in European-ancestry studies (betaINT = -0.076 SD/allele, PINT = 3.1x10-8, n = 134,767) (**S7 Table**)  All SNPs that met significance for BMI in the European only analyses for at least one of the approaches tested: interaction, adjusted for physical activity, or jointly accounting for the main and interaction effects.(XLSX)  Click here for additional data file
Genes (37): ADCY3, ADCY9, ATXN2L, BDNF, BLTP3A, CADM2, CELF1, CRTC1, DGKG, DNAJB4, FAIM2, FBXL17, FHIT, FTO, GIPR, GNAT2, GNPDA2, GPRC5B, HNF4G, KCTD15, LINGO2, MAP2K5, MC4R, MRAS, MTCH2, NOVA1, PRKD1, PTBP2, RASA2, SEC16B, SH2B1, SLC39A8, TFAP2B, TMEM18, TNNI3K, ZC3H4, ZZZ3

Column: pgen.1006528.s019.xlsx-TS14_GWAS_Catalog-Unnamed_10
Caption: with typical sporadic amyotrophic lateral sclerosis in a Chinese Han population (P = 4x10-6, **S14 Table**)  GWAS catalog lookups for novel loci and new secondary signal in known loci.(XLSX)  Click here for additional data file
Genes (9): BAZ1B, BCL7B, CCK, MEIS1, MLXIPL, MRAS, PLCE1, SPDYE9, TBL2

Column: pgen.1006528.s020.xlsx-TS15_cis-eQTL-Unnamed_5
Caption: the cis-expression of centrosomal protein 70kDa (CEP70) in subcutaneous adipose tissue (P = 2x10-7) (**S15 Table**)  Association of the novel loci with cis gene expression (cis-eQTL).(XLSX)  Click here for additional data file
Genes (13): BAZ1B, C2, CEP70, CYP21A2, EIF4H, FZD9, HLA-B, HLA-C, HSPA1A, LAT2, MLXIPL, TBL2, ZFP57
